Gene lists read by software from the paper's tables and supplementary files (Rummagene). Names were converted to human gene symbols, whatever the organism studied; row order is not kept.

Genes (77): PIK3C3, CCP110, ZFYVE26, ANLN, CETN2, PIN1, RTKN, MITD1, SON, MYO19, MAP9, PRPF40A, EFHC1, CIT, AURKB, E2F7, ENTR1, ARL3, AURKA, JTB, ALKBH4, PRC1, RASA1, CKAP2, IST1, CENPA, SEPTIN6, USP8, TRIM36, MYH10, SPAST, INCENP, CHMP5, CSPP1, PDCD6IP, NUSAP1, MKI67, CEP55, SNX18, CDC25B, KIF23, CUL7, BRCA2, NUP62, TTC19, KIF3B, CUL3, DCTN3, CNTROB, TMEM250, BBS4, CDC6, PLK1, KLHL9, KIF14, LZTS2, BIRC6, SEPTIN9, KIF4A, STMN1, STAMBP, SETD2, BIN3, E2F8, CDT1, ZFYVE19, ECT2, KLHL13, AHCTF1, PKN2, VPS4B, KIF20A, ESPL1, CHMP4A, KIF20B, CHMP7, CENPV
Column: 41467_2021_25553_MOESM14_ESM.xlsx-Supp_Fig_1-Gene_symbol

Paper: PMC8445938
